Paper: PMC7216484
Source: Rummagene, which extracts columns of genes from supplementary tables. Genes are given as human symbols even where the study used another organism, and not in the table's order.

Column: 12935_2020_1230_MOESM3_ESM.xlsx-diff-Gene_symbol
Caption: We identified 2245 DEGs (858 up-regulated and 1**3**)  Additional file 3: Table S3. Differentially expressed genes in TCGA-PRAD
Genes (2086): VILL, ABCC6, PTRHD1, AKAP19, GNAO1, WDR72, ITGB4, MMP11, C1orf116, PTGER3, LIPE, CNTNAP4, CDH2, PPP1R1A, POU5F1B, FHIT, DMBT1, ID4, EDA2R, H2AC18, DIO1, B3GALT6, PEAK1, DTNA, SERINC4, H3C10, ANO7, G0S2, LHFPL1, GLI3, LRP4, EFEMP2, PIP, CENPA, CRIP3, FUT2, VSTM2L, MYO1H, CHST15, FABP3, RBP4, MMP9, BEND4, NYNRIN, PTGS1, STRC, C4A, HACD4, ELOVL2, PAQR8, DNAAF3, GJB1, C19orf18, AMHR2, KCNS2, SRCIN1, SLC51A, SLC26A6, KIFC2, SBK1, PRDM12, GJA3, CHRD, RAB9B, GNAZ, LONRF3, LY6D, FXYD1, CXCR1, SLC16A12, NXPE4, ITGA8, FEV, S1PR5, ANKRD35, GARIN1A, FCER1A, NOP16, CFAP65, TRIP6, PENK, ASTN1, SLC39A2, H2AC25, CLXN, TIMP4, DES, CABS1, MEIS1, PCDHA2, PAX1, CHTF18, PATE1, S100A16, HS3ST5, PRICKLE2, TNNI3K, GSC, PRSS12, ADRB1, BEND5, ANGPT1, DBNDD2, POU3F1, TARBP1, ULK3, LGALS4, GPR156, TUBA4A, TMPRSS4, CHP2, CRLF1, HR, WDR97, SLC43A1, INSYN1, ZNF697, APOC2, CENPF, GPR161, KCNH4, INSRR, NPPC, GALNT6, KCNQ4, PLIN4, CCNB2, PCDH9, PNMT, TMLHE, RAB3D, AOX1, LRRC26, NME1-NME2, FAM162B, H2AJ, CHST2, TTYH3, DZIP1, BCHE, SLC4A11, TOX3, H2AC8, ETNK2, KLHL17, FAM111B, ID3, TCEAL2, CYP19A1, CSRP1, EPHB1, GPR75, UNC5C, MCF2, CMTM5, EPB41L3, ZFP57, ARX, NMUR1, TNN, NEFM, DEFB132, KIF26B, HBB, SLC8A1, F12, SLC37A1, KIAA1614, SERPINA11, DPT, CCL18, TRIM58, RAD54L, CAMK2B, GJA1, CIMAP1D, ITGB3, CNTFR, KCNH8, CHRNA7, SAMD12, ADAM21, DCC, CAPN6, INMT, UNC5B, RHEX, IRX2, CATSPERQ, MR1, FRRS1L, ZBTB7C, CCL11, COXFA4L3, ACSF2, VWCE, CCKBR, SGCA, TMEM169, TAFA1, MGAT5B, SLC10A5, ISL2, AMOT, SGCE, HJURP, MARCKSL1, PRAME, ABCG2, CHAD, GRIN2A, PNMA2, GSTM3, DCHS2, C11orf87, CALD1, LDB3, FOXL2, SLC34A2, GOLM1, CPEB1, MNX1, H2BC26, TLCD3B, TMEM200B, ZIC2, MYOZ2, S100A14, GLOD5, HOXB3, NDP, CHRFAM7A, WFIKKN1, L1CAM, DCST2, PDGFC, ANK2, KRT9, TFF3, DBNDD1, DCSTAMP, GNAL, RAP1GAP, DMRT2, EZH2, MAP1B, H2BC12, ADCY5, DDIT4L, IP6K3, RXRG, KRT16, MTARC1, SLC12A5, EPOP, FEZ1, CA3, FCGBP, HOGA1, CELSR3, POU3F3, B4GALNT1, CDH23, KIF25, MUC6, HES4, NKX3-1, KCNS1, PROK1, FOXD4, CDC25C, EDN3, FABP7, NKX6-1, PAPPA2, IRX4, SYT9, CTF1, KCNMA1, CKMT2, SPC24, MAOB, ARHGEF28, SLC4A5, ANGPTL3, GPR37, LRRC2, KRTAP5-1, CYP2D6, TROAP, ZNF454, RARRES1, PRKG1, SHCBP1, TTK, EYA4, PARM1, ENTPD3, MPZ, ETV5, SDS, C9orf152, KCNJ3, GAL, CRYM, ZNF560, NRXN1, RELL2, SLC22A11, TACR2, NCAPG, ZNF750, CLMB, ADRB2, UNC5A, SCN5A, SRRM4, WNT10B, ROPN1B, CLVS2, B4GALNT4, SDK1, ANXA8L1, MSLN, ADGRB3, XG, CLEC18A, TRIP13, FCRLB, HOXB8, LRRTM3, ADPRHL1, PDILT, PHF21B, SIX1, CYP26B1, CIBAR1, CSRNP3, EXO1, ASXL3, DMKN, ANKRD2, MAML2, GJB5, NELL2, TERT, TMEM178A, HAPLN1, ROBO1, ESPNL, CFAP221, NPW, CDH17, NEURL1B, NKAIN1, CLIC6, PRPH, PADI3, SYP, TLCD1, ZNF676, SPMAP2, ALDH2, BRINP2, CRACR2B, B3GNT8, LRRN3, TBL1Y, C16orf89, CAV1, DPP6, PLAAT5, ZNF157, SLC16A4, RAB19, TBX5, CYP4F12, RNF157, PPP2R2B, CD177, SLC25A22, SERP2, DUOX2, CHRNA2, CDHR1, FUT3, DPYS, SLITRK3, DUSP15, SPDYA, CCNA2, HSPB6, ATP6V1B1, CDCA5, PDE6B, SLC4A4, NTRK2, SYNE4, ZDHHC11, KCNJ16, LHFPL4, TNNC1, GRIA2, PLA2G2A, SRPX, IL33, SPMIP6, KIRREL3, GNG13, FOXS1, MTMR8, EVA1A, SPC25, PEG10, RASL10B, EVC2, RAB40A, SCNN1B, P2RX5, GATA5, STPG3, PGR, SPATA6, RAB38, SRMS, F2RL2, KCTD14, HSH2D, PPP1R12B, HSD11B1, TMEM108, PLAG1, TMEM253, NETO1, AHNAK2, CLMP, P2RX2, ARMCX1, MCOLN2, EID3, ZNF185, MPP2, ASPN, KLHL30, KIT, LYVE1, FOXA1, SLC5A8, PCDH10, CSTA, SLC9A3, GSTM1, INSYN2B, RIMKLA, GABRP, SLIT3, SPOCK1, PRR7, SLCO1B3, IQGAP3, C14orf180, LRGUK, PCDHGB1, ADRB3, CYP27A1, CHIT1, ACOT11, SLC2A5, TESMIN, SNX31, GLIS1, PLEKHN1, CAV3, SCN2B, ZCCHC12, SACK1H, LAMB3, FUT6, TEDC2, UGT8, CHI3L1, SLC2A4, TP63, SLC6A17, VEPH1, RGS11, MYH2, ASPH, S100A6, MAMLD1, TRPM3, ATOH7, APOE, TMEFF2, PTPRZ1, DUS1L, BMP7, NUP210, SLC26A1, MRAP2, PDE3B, MGARP, SORBS1, SMTNL2, FBXL2, FOXE1, PDE4A, ASPA, SOX10, ICA1, SLC12A8, IQSEC3, ISYNA1, NEURL3, ANXA2, HID1, CRISP1, STX19, DLK2, PPEF1, PREX2, SLC7A4, RPE65, B3GNT6, NOL4, CEACAM6, NEIL3, KLK14, CTNND2, EPHA2, APOBEC3D, DEPDC7, SOX7, PTTG1, H3C4, CA11, DNASE1L2, SEMA3A, CLIP4, CCDC89, TCAP, ANKRD30A, CST4, HES6, ZGLP1, CHRDL1, ARHGEF26, ACTA2, CCDC83, TAF7L, GABRA3, TNFRSF18, RGS7BP, CTU1, MPC2, ILDR2, LMO3, NPFFR2, FOSL1, KLF16, FGF7, NIPAL4, E2F2, P2RX1, FOXD1, MYLK, SLC14A1, PLA2G7, SPDEF, THPO, COL4A6, RGS22, CHD5, MYL2, CNTN1, DGKG, PCYT1B, HAGHL, DISP3, RPRML, ZNF486, RAPGEFL1, CDC42EP3, MYO3A, SOHLH2, SLC9A4, CCDC60, CLCA4, COL21A1, H4C16, PLPP7, RBPMS, GHRHR, ALDH3B2, TSPAN13, TNIK, ELAPOR1, FOXA2, ACTC1, AQP2, CYP3A5, LRRK2, GIPC2, NCAM1, ATP8A2, SLCO3A1, PCARE, PPM1E, AFAP1L2, ZNHIT2, CATSPERB, HUNK, MYOF, ISG15, TINAGL1, FOXP2, CLSTN2, EGFL6, EDNRA, IL11, SLC6A11, TDRD6, PLA1A, ST6GALNAC4, CIDEC, MEIS2, TSPAN19, SPTLC3, TMT1A, ADGRD2, SLFN12, TRO, GPR87, EDAR, TOP2A, MS4A8, SLC10A4, KCNE3, CHST11, PAK3, ALDH1A3, FAM222A, REPS2, KLK2, SLC45A2, B3GNT9, SLC33A2, SAMD10, GRPR, CA12, PABPC1L2B, ODAM, TBC1D3H, TRIM29, HABP2, KRT24, ATOH1, SEMG1, SCRN1, CLDN19, IGDCC4, CYP4F2, CDC45, HSPB7, GSTP1, SLITRK2, ACP4, RPL39, CYP3A7, PRELID2, CYSRT1, HOXC13, ADCYAP1R1, ACTG2, KLK12, PRSS16, HSD17B13, TMTC4, LAMP5, NEXN, TMEM37, CDIN1, MCCC2, ECRG4, CPT1B, LIMS3, ALB, FLRT3, MBOAT2, EFEMP1, BIRC7, RIMS3, ACSL6, ROPN1, PABPC1L2A, CCK, ZNF98, PLA2G4A, TMEM52, NLRP12, BMERB1, PIP5K1B, CXCL11, SLC24A5, NUSAP1, TTR, CPXM1, MNMIP1, GPR15LG, BIRC5, AMH, GPC2, HOXB2, USP2, CSPG5, CPNE6, ADAMTS18, FERMT2, CAMK1G, FAM90A1, CAV2, DNAJC5B, UBXN10, PGF, JPH2, PDK4, H3C14, EVPLL, PIP5KL1, L3MBTL4, RHCG, KLF8, HHIPL2, GDF15, APLN, IL17RE, CHRNA5, RAC3, MUC15, ZNF660, CYP2J2, CENPM, KRT20, TAFA2, CDKL1, OGN, B3GNT3, TP53AIP1, BEX1, CERS4, WFDC5, NRG1, CCDC178, FOLR1, SMOC1, LRP1B, PAEP, CHST9, ADGRV1, ZYG11A, HOXA7, CRABP2, SYNM, TSPAN2, NHLH2, STK32A, PRR16, HOXD13, SSPN, ADAT2, ALOX15, CYTL1, CD38, CCN5, GALNT7, NLGN3, RNASE12, WFDC2, TRIM6, ATP1A2, CAPG, CSF3, VIT, P2RY12, KCNF1, CERS3, ARSF, NOX1, KCNAB1, RAB34, PLEKHA2, TRHDE, OLFML2A, PALM3, PCDHB2, PTPRT, TRIM36, ENTPD5, EPHX3, ELL3, ANXA10, SLC38A4, MAMSTR, QPRT, NCAPH, HSPA4L, CD300LG, NKAPL, TP53INP1, WFIKKN2, GPLD1, ACSL4, GPR173, PYGM, CES1, GABRB3, ADAM2, PRSS1, LINGO2, ADRA1B, SEMA6D, LMOD1, CDC25A, ATG9B, STK32C, PBK, FAAH, PNPLA7, ACTL10, SLC8A2, CPLX3, SCHIP1, ANXA1, SERTAD4, LRRC4, PRKCA, NKX2-3, SVOPL, ERCC6L, ME1, STAC2, GSTM4, FFAR2, OR52R1, LRIG1, KRT5, HPX, SPAG5, PGAP4, OR2B6, SGCG, HCAR2, TMEM139, TPM1, SLC24A3, BRSK2, COL10A1, BOP1, PMEPA1, FAM178B, TCEAL7, HSPB8, ENTREP2, PCDH11X, JAZF1, SERPINF2, RPGRIP1, LIPG, GRAMD1B, MSRB3, POLN, CDH22, SH3RF1, PKMYT1, NRG2, CGB7, CRHBP, INKA2, C2CD4D, SLC1A6, MYOM1, BIK, SLC27A2, MACIR, LRRC56, GPRC6A, HCAR3, SCNN1A, HSF4, EPHA5, KRT2, OPCML, SSTR2, DYTN, SPINT3, SLC16A5, SAPCD2, TNFRSF10C, PRSS8, TRIB1, NHS, GPR160, CCDC85A, MXD3, FAM167A, GGCT, CORO2B, TRIM9, DAZ1, H1-4, KLK3, NT5E, DRD2, CHST3, HOXB13, GCNT4, ITGB6, CGREF1, B3GALT2, MAK, NR2E1, DRC11, ITPRIPL1, CHST6, FGFR2, ELAVL2, CECR2, RUMY2, HAO1, SOX14, LFNG, SAPCD1, DNAH8, SLC23A3, BAIAP2L2, APOBEC3G, SLC5A7, EDDM3A, CBX2, STARD8, NFATC2, MEX3A, PRDM5, FRMD7, KY, PKIB, TSPAN18, PTPRN2, NDRG2, SSTR1, NUDT10, STOX2, TNS4, VAV3, AQP10, PCDHB8, CRYAB, REC8, MUC2, RGS9, DSC3, SERPINB1, DSCAML1, MFAP5, TRIM61, TWIST1, FXYD6, HACD1, MYRIP, GRIN3A, PTGIS, DMD, ZNF695, ADRA1A, SPTBN2, LHX6, HSPB2, SPART, DSG4, FOXH1, DLGAP5, ATRNL1, PABPC1L, FADS1, FMN2, SEC31B, TGM4, HEY2, ABCG4, PLA2G2D, HCN4, CAMK2N2, NYAP1, PDGFD, PRKG2, OR13A1, C14orf132, TRAF4, LPA, MSI1, DUOXA1, H4C11, TRPM4, LPAR1, MYH11, ZNF727, PHYHIPL, RSPH14, KRT7, INSM1, ALDH3A1, SPON1, KCNC2, HPN, ADCY8, USH1G, CACNA1D, TSLP, KLHL35, RGN, CCDC181, CFAP157, SYT7, BARX1, FOXN4, SOWAHA, GPR62, NHSL2, RPRM, TMEM213, ANKRD13B, IL33R, FRMD6, AMACR, LY75, MTCL3, SCNN1G, USP44, TSPAN10, SIK1, YJEFN3, LIMS2, RIPOR2, MMP10, IRF7, KLHL14, KIF9, ZNF711, KCNH1, FOXB2, CDKL2, ATP6V0A4, CTTNBP2, MSH5, RNF182, P2RX6, TPD52, CRYBA2, CDCA8, MYOCD, GLYATL1, SLC2A9, TRPC1, CYSLTR2, KCNMB1, IL1RN, PCLAF, TRPM8, CA14, COL23A1, COL26A1, EPCAM, FLNC, MATK, LINGO3, TEKT4, ST8SIA1, TTLL6, RAB17, VCL, MYL3, GPM6B, DLX3, TMPRSS11A, GGT6, OR51E1, SULT2A1, RND2, ATP12A, POF1B, SOX15, CLDN3, NTRK3, ABCD2, ZNF488, SLC46A2, ASIC3, RSPO3, FAT3, ARHGEF38, TGFB3, CENPE, MECOM, IVL, PLD5, KSR1, OCA2, NUDT8, NTN4, KIRREL1, FOXI2, HCN2, ZP3, TMEM145, FLNA, EBF2, RAB26, ROR2, ATAD3C, SLC25A27, ATP1B1, TRPC4, ZNF692, MICU3, SLC26A3, WSCD2, S100B, MRPL41, TUBB2A, MUC4, MYOZ1, CALN1, KLK4, SNPH, ESPL1, DMC1, UCN, KLB, PCDHA1, LIX1, RND3, TLR3, PODXL2, PLP2, TMEM132A, FBXO17, TBX1, CAMK2A, GBP6, CDH18, SNAI2, PLSCR4, ACOX2, TMC5, SRD5A2, ZFPM2, ATP13A4, RPL22L1, TG, PRDM8, FHOD3, PHYHIP, LPP, CREB3L4, LRRC7, RSPO2, SP5, SLC18A2, GAD1, PRPH2, CST2, SLC44A4, B3GAT1, GPR39, TENT5B, ATP1A4, ANXA13, CCDC169, EPHA8, NFE2L3, GSTA2, SNAP25, SIM2, GLDN, PCDH7, GATM, SPINK5, SNX7, VTCN1, GATA3, SLC45A3, COL9A1, ITIH5, HMGCLL1, WFDC12, PCDHAC2, KLK15, AGMAT, SLCO1B3-SLCO1B7, RAMP1, SKA1, FOLH1, KCNJ8, DEPDC1B, APOC1, RFX6, CLCNKB, KRT23, BGN, APOBEC3F, PKP3, OLIG1, SEMA5A, IL36R, DPYSL3, ADGRG6, DYNC1I1, RUMY4, PPP1R1C, FGL1, GALNTL6, SLC35F3, STAC, FGF10, VWA5A, DNAJB5, RASSF5, IL6ST, DNAH5, KCNT2, LGI3, RCAN2, FMO2, KRT4, SMPDL3B, KCNH5, SLC25A10, BHMT2, RDM1, CKM, KCNK3, LPCAT2, TPO, ERG, ITPRID1, KCNE5, HAPLN4, KIF20A, PLA2G3, GMDS, MAP1A, ALDH1L2, GPRIN1, FGFBP1, PRKCB, STK33, BDNF, SACK1C, CDCA3, IER3, COLEC12, GTSE1, HECW1, SLC7A11, CEP55, FAXDC2, NOS1, SPMIP5, OLFM4, NLGN1, RAB40AL, ADRA2A, ELAVL3, H4C8, ABCC9, ANKRD53, GALNT9, PATE3, GALR1, KCNU1, WFDC1, VSNL1, CEND1, RTN1, ASF1B, NTF3, LDAH, KIF5A, ADAM28, CPLX1, TUBB3, CD200, SBSPON, SFRP5, FBXO40, NTM, NUF2, CCDC183, PALM2AKAP2, CXCL6, NPFF, PITX2, SGK1, HPCAL4, VAX2, HOXD12, SACK1A, PGCKA1, ADRA2B, PCDHGA9, F7, NRK, BUB1, KIF18B, PTGDS, HS3ST3A1, GPX3, PCSK6, BMP5, ITGA1, SLC19A1, PMP2, DLL3, CFAP90, NICOL1, TRH, CREB3L1, CACHD1, TNNT3, ARMH4, DGLUCY, SPINK13, ZDHHC15, CEL, EFHD1, BCL2, PRIMA1, BEAN1, KRT14, C19orf33, PLK1, DAPP1, RASL12, CYP27C1, ARHGAP23, SHC2, RABEP2, CABP4, MME, ZNF516, PSCA, SLC13A3, FABP5, RGS13, IGSF1, EFNA5, ONECUT2, LY6G6D, SRARP, ST6GALNAC2, IRAK3, SERPINA5, SFRP4, TIMP3, CPED1, RRM2, FAM221A, MOV10L1, ABO, TM7SF2, FOXM1, TK1, ACE2, SERPINB11, SPINK1, TNS1, FZD8, PKHD1L1, CELF5, DSG3, SLPI, NRXN3, HPSE2, EDNRB, FAM163A, FGF2, EN2, JPH4, RIMS4, UGT1A1, CD36, CCND2, ANO1, CYP4B1, RHPN2, TGM3, PRTFDC1, SCRG1, SHISA9, PDE1C, PIK3C2G, GFRA3, LUZP2, APOF, SCUBE3, TPX2, LILRB4, CCDC69, FILIP1, CCNI2, WNT10A, KCNJ15, CDKN2A, TPRN, PTGS2, SERPINB5, ITGAX, CALML3, CNTNAP2, PRR22, PLCL1, TMEM184A, PDE7B, PCP4L1, KRT15, WNT16, DLX1, PLLP, KCNJ13, EPHA10, OR51E2, APOBEC3C, WNT3A, CERK, POPDC2, NRP2, SP6, MLPH, RGS10, FHL1, POPDC3, STK26, HLF, OR7C1, ZNF467, EFNB1, PRSS35, UGT3A2, CAVIN2, ASPM, ZSCAN4, ISX, NDNF, LRFN1, COLEC10, FOXQ1, SCGB1A1, GAS1, PAPPA, PCSK2, IL36RN, F5, P2RY2, CASQ1, PLA2G4D, UGT2B7, NR4A3, DOCK3, KIAA0408, CPNE7, SOX5, TPRG1, BCL11A, PCP4, SAC3D1, KRT6A, CLIC3, GDPD1, COL17A1, COMP, MYH7, TMEM120B, ITGA2, CHRNA4, KIAA1210, HOXD11, CTLA4, SPMIP4, ASCL2, ADH1B, PRSS21, ZNF804A, CRISP3, CELF2, DAAM2, STEAP2, ADM2, SLC52A1, SMTN, DKK1, CENPN, RTN4RL2, ARHGEF19, P2RY11, LGALS7B, MIOX, CDKL5, NEFH, SOX8, FRMD3, SCARA5, CDO1, UGT3A1, LRAT, OR7A5, GLIS3, ZNF350, MAT1A, HSPB3, PRAC1, OAT, PLXNB3, ST6GAL2, PRAC2, TRPC6, TRIM49D2, PIPOX, SRM, SYT10, LTF, RAG1, B3GNT4, ACSM1, OVCH2, SH3PXD2B, LSAMP, ATP6V0D2, CYP24A1, CAMK1D, CXCR2, COL2A1, CLCA2, MMP26, CDC20, NOX4, CDK1, UGT1A3, SYNPO2, ZIC5, AJUBA, CHRM2, SCN7A, SLCO1A2, PDPN, VGF, FAP, EMX2, AURKB, SLC15A1, FBXO2, PLBD1, ATP10B, MYBPC1, SCGB2A1, ARMC3, CCDC158, ALDH1A2, CPAMD8, PRRG4, HIF3A, PCDHB16, APBA2, TSPAN1, TMEM40, CASQ2, TGM5, SCUBE1, DDO, RNFT2, SLCO4C1, ITGA9, INSC, GCNT1, NECAB1, KIF4A, STARD4, GLDC, C12orf75, ANO6, NEK2, SLC17A4, RADX, RSPH10B2, PON3, CNR1, CDH19, METTL26, TNMD, DENND2C, APOBEC2, CLDN2, MAP3K20, PCSK9, GABRD, BICD1, DLX2, CENPU, DKK3, AVPI1, AKR1C2, ARHGDIG, MYL9, ATP6V1G3, ADAMTS5, C10orf95, DUOXA2, TMIE, ASB12, RHOB, C5orf34, UBE2C, KAT2A, PAGE4, COL27A1, RBFOX3, TTBK1, HEPH, PLP1, MROH7, NETO2, BAIAP3, CYP2D7, EDIL3, TRPM2, RBP1, FBXL8, MYOT, CNN1, PDZRN4, TTC36, ITLN1, CYP4F22, SH3GL3, WNT9B, DUSP4, GJB3, HMMR, KIF14, TRPC3, ENPP6, QSOX2, EFS, KCNN2, IL22RA1, DIAPH3, SAXO5, RASAL1, HOXC6, KRT13, DUSP2, DENND2B, SPMIP8, GLT1D1, DNAJC15, RNASE7, KCNB1, PCDHB9, LCA5, KCNIP3, H4C5, HS3ST4, MYH6, AMT, C20orf204, TARP, SYCE1L, MGAM, MUC21, LENG9, MMP16, MLC1, CARTPT, TCF7L1, LGALS3, LRCH2, H2AC17, ANXA6, KANK4, TMEM132C, NKX2-2, CAMKK2, RBFOX1, SPOCK3, FAM124A, CA4, MYBL2, S100A2, DEFB1, ANKRD34B, SLC13A2, TMEM229A, SCGB3A1, VAT1L, FAM110C, MYORG, C1QL1, SLC38A5, ARL10, LOC391322, GPX7, KANK2, C1QTNF1, ANO4, MAL, PPM1L, SLIT1, QRICH2, KLHL4, CAVIN1, CLEC18B, TAGLN, AMPH, NKX2-1, ACRV1, BCAN, SPINK2, REG4, HOXC5, STEAP1, DAB1, TGFB1I1, NEK5, ITPR1, PKD1L2, PLAC9, ATCAY, KCNQ5, TMEM35A, IRAG1, IRAG2, HSD17B3, STEAP4, LGALS7, SLC25A45, PAQR6, FCGR3B, SOX4, ACTN2, CDKN3, HAS2, ACSS3, MANEAL, PLPPR1, ANP32E, PNMA8A, SMS, NLRP8, DAPL1, PALLD, THBS4, CFAP300, PDLIM1, HOXC4, FASN, TBX4, RPL36A, CCN6, BUB1B, C2orf72, EGR4, PATE4, COL19A1, ZP1, CAND2, DLK1, DNASE1, EHD2, BNIPL, RUNX1T1, METTL24, ANKRD45, INAVA, GRIA3, CFL2, BICDL1, LCN15, HOMER2, CLIP3, DOK4, TMEM45B, GDF1, UGT2B4, GOLGA8B, ZNF257, SPON2, APOB, NDRG4, CXCL14, LRRTM1, DNAJB4, HAPLN2, IGF2BP2, NAV2, RNF128, CBLC, CPB1, AGR3, LRRIQ1, IL1R2, GPM6A, RNF112, NACAD, UHRF1, PAQR5, ARL4D, NSG1, COL9A2, BMPER, CBLN4, ADGRL3, SOSTDC1, JAKMIP2, ASPHD1, C2CD4C, POMC, DSC2, RASL11B, AQP9, MBNL2, VGLL1, ASB2, SLC7A14, SRL, PGM5, PTP4A3, KCNJ5, SKIDA1, KITLG, CRABP1, FERMT1, FOXJ1, AK5, MRO, RNF175, CCNJL, KLHL13, CCDC40, HPD, LRRC3B, CACNA2D1, TM4SF19, SYT8, DUSP19, CXCL10, ELF4, PLS3, E2F5, POU2AF3, GPRASP1, MXRA7, MYO1G, SAMD5, RHPN1, CXCL9, MYL1, REEP1, SV2B, SKA3, AKR1B1, IGFN1, NAALADL2, GSTM2, PRODH, ADRA1D, PYCR1, TGM1, ZNF655, ERN2, STIL, CYP11A1, CXCL17, ROR1, SPARCL1, ITGBL1, ADAMTS15, TSACC, DNAH14, MKI67, SULT4A1, SEMG2, NPAS4, CLDN8, SPATA18, NME1, LURAP1, TBC1D3G, MCC, DCAF12L1, MAPK8IP2, CTHRC1, TMEM154, PEG3, CCDC110, GSDMA, LRFN5, AQP5, ABCC4, CDH8, GPX2, UPK1A, CCDC154, CLU, GPR149, GCOM1, DUOX1, CCBE1, CBS, RPS2, PPP1R14B, PRC1, GALNT5, HFE, ZMYND10, PDLIM5, SEMA3D, KRT17, RASGRF1, WNT7A, FGFRL1, CYP2W1, RBMS3, EDDM3B, PPARGC1B, PPARGC1A, SNX22, PIMREG, ZNF30, NPIPB3, GDF10, SCNN1D, PAK5, SLITRK6, PTPRR, FADS2, TPM2, ULBP1, EPCIP, STON1-GTF2A1L, CCDC78, H4C4, ITGB8, EVX2, PCDHGA1, BNC2, TENM2, MB, PROM1, HAND2, OTX1, ERBB4, ZNF154, H2BC17, RHBDL3, WIF1, SACK1B, ARFGEF3, H2BC15, PITPNM3, C14orf39, BNC1, EME2, LGR6, PLAC8L1, TDRD1, SLC47A1, CYP4F3, CXCL13, DDR2, HAAO, SCARA3, DDIT4, HLA-DMB, DNASE2B, ANO5, MGAT4C, MACC1, TGFBR3, HBA1, ID1, FAT4, INKA1, CHGB, HHATL, PTPRQ, MATN4, EFHC2, XKR5, SMR3B, GJB4, YBX2, PHGR1, FAM107A, POU2AF1, ANGPTL1, PTCHD1, GJC1, PLN, SHISAL1, NTF4, SLC22A10, PLD1, ANXA8, CAPNS2, PRDM11, PI16, MFSD2A, SVIL, FOXI1, AFF2, YPEL1, CPA6, PDE5A, HRH2, GSTM5, CRYGS, FAT2, KIFC1, CHDH, SHOX2, ZNF536, ELFN2, HEPACAM, SPEG, TSHZ2, SLC35D4, KIF2C, KCNG3, LMX1B, ACTA1, ITGB1BP2, SFTPA2, PPP1R3C, SLC6A2, MET, PDIA2, ESRP2, SLC16A7, TMEM100, RAB3B, C3orf70, WNT2B, PRG4, CLEC3A, CRISP2, CD40, TMEM114, CCNL2, CCDC8, ARK2C, MBNL3, ARHGAP20, GALNT13, NEFL, STXBP5L, TMSB15A, DNAAF9, TRIB3, KCNK12, CASKIN1, NCCRP1, ATP2B4, CRTAC1, SNCG, MAMDC2, XKR4, HS3ST6, CARMIL2, CDK5R1, PNCK, WDR62, MASP1, BCAM, MELK, MESP1, GPRC5B, TBX10

Column: 12935_2020_1230_MOESM5_ESM.xlsx-Sheet1-Gene
Caption: We identified 224**5**  Additional file 5: Table S4. Hub genes correlated with Gleason score via WGCNA analysis
Genes (72): MKI67, CCNA2, NCAPG, CDCA5, CDCA8, PTTG1, PIMREG, CENPA, CDC20, UBE2C, KIF4A, CDK1, KIF20A, E2F2, RAD54L, BUB1B, KIF18B, IQGAP3, PKMYT1, SKA3, TPX2, SPAG5, AURKB, MELK, CDC25C, CENPF, DIAPH3, RRM2, CEP55, NEK2, GTSE1, ASF1B, ESPL1, CENPU, PCLAF, SHCBP1, KIFC1, FOXM1, CDKN3, HMMR, UHRF1, CCNB2, NUF2, NCAPH, CDCA3, PLK1, KIF2C, KIF14, EXO1, CENPE, RUMY4, DEPDC1B, TOP2A, RUMY2, TRIP13, MYBL2, HJURP, DLGAP5, EZH2, CDC45, NEIL3, BUB1, ASPM, PBK, SPC25, TROAP, ERCC6L, BIRC5, SKA1, PRC1, TK1, NUSAP1
